Paper: PMC5390115 (part 18 of 38)
Source: Rummagene, which extracts columns of genes from supplementary tables. Genes are given as human symbols even where the study used another organism, and not in the table's order.

Column: mmc4.xlsx-DE_Lists-H1-EC1-PC_cocultures_PEG_50_Compare_Time_Points
Genes (122): ABCC9, ACKR3, ACTA2, ACTG2, ADAMTS2, ALDH1A3, ALDH1L2, ANLN, APOD, AQP1, ARHGEF25, ATP1A2, BMP1, C12orf75, C1S, C3, CACNA1H, CCDC3, CCN2, CD24, CHI3L1, CHST2, CMKLR1, CNN1, COL12A1, COL19A1, COL1A1, COL1A2, COL3A1, COL5A1, COL5A3, COL6A1, COL6A3, COXFA4L2, COXFA4L3, CX3CL1, CYB5R2, DAAM2, DIO2, DNM1, DSP, EBF4, EMILIN2, FAT2, GBP1, GLI2, GLIPR2, HSD11B1, HSPE1-MOB4, IGDCC4, ISLR, ISLR2, ITGB4, KCNE3, KCNJ8, KCNQ3, KIAA1755, LAMA1, LAMC3, LINGO1, LMOD1, LOXL1, LOXL2, MAGED4B, MFAP4, MGP, MKI67, MMP11, MMP25, MMP3, MSRB3, MXRA5, MXRA8, MYH3, MYL9, NDUFC2-KCTD14, NEDD8-MDP1, NEXN, NTM, OLFM2, OLFML2A, OLFML2B, PAPPA, PCDH18, PCDHGA4, PHOSPHO2-KLHL23, PIK3R6, PLAC9, PLPPR4, PLTP, PLXDC1, PMEL, PMP22, POSTN, PRG4, PRKG1, PTN, PYCR1, RADIL, RASL12, RGPD8, SEZ6L2, SFRP2, SMN2, SOD3, SPON2, ST6GAL2, STRA6, SYTL2, TAGLN, TCF19, TF, THY1, TMED7-TICAM2, TPM1, TREM1, TRIM39-RPP21, TUBA1B, UBA7, UHRF1, VCAN, ZNG1F

Column: mmc4.xlsx-DE_Lists-Unnamed_90
Genes (68): ACE, ACP5, AKAP12, APLNR, ASS1, B4GALT1, BNIP3, C4A, C8orf44-SGK3, CASKIN1, CCL20, CCNG1, CEMIP, CLEC3B, CPVL, CRABP2, CSF3, CXCL5, CXCL8, CYFIP2, CYP1A1, DDX41, DPYSL4, DUSP1, ENPP2, EREG, F2RL3, FAM162A, FERMT3, FGF2, G0S2, GBE1, GCH1, HMGA1, HMOX1, ICAM1, IL11, IL6, ITGA2, ITGBL1, LIF, LPAR1, LPL, MDK, MEDAG, MRC1, NQO1, NR4A1, NR4A2, P2RY11, PEDS1-UBE2V1, PRCP, RCAN1, RND1, SERF1A, SERPINB2, SLC1A1, SLC6A12, SLC7A8, SMN1, SMOX, SNTA1, TCN2, TGM2, TICAM2, TIPARP, TWIST1, VLDLR

Column: mmc4.xlsx-DE_Lists-Unnamed_91
Genes (36): ADCYAP1R1, AGAP4, ARPIN-AP3S2, ATP5MF-PTCD1, C1S, C3, CBLN1, CCL2, CHI3L1, COL13A1, CRABP1, CST1, CTSK, CX3CL1, DIO2, FAM156B, FSBP, GPHRB, HSD11B1, HSPA12B, ISLR, KBTBD11, KYNU, LAMC3, LUM, MFAP4, MGP, NETO2, NQO1, PLA2G4B, POC1B-GALNT4, POSTN, PRND, SERF1A, TICAM2, VCAM1

Column: mmc4.xlsx-DE_Lists-Unnamed_92
Genes (55): ADAM12, AK4, AKAP12, ALDOC, ARLN, BNIP3, BNIP3L, BORCS8-MEF2B, CA9, CCDC3, CCN2, CD109, CREB3L1, EDN1, EGLN3, EGR1, ENO1, ENO2, ERO1A, FAT1, FLNC, GAPDH, GOLGA8A, HCN2, HSPE1-MOB4, JMJD7-PLA2G4B, LDHA, LOX, NPR3, NPTX1, P4HA1, PDE4C, PFKFB3, PGK1, PGM1, PLOD2, PPAN-P2RY11, PTPRF, RPS10-NUDT3, SERPINE1, SLC2A1, SLC2A3, SLC5A3, SYNPO, TBC1D3H, TEX101, TFRC, TMEM183A, TMEM191C, TPI1, TRIM39-RPP21, TUBB2B, VGLL3, ZNF559-ZNF177, ZNG1E

Column: mmc4.xlsx-DE_Lists-Unnamed_93
Genes (210): ACKR3, ACTA2, ACTC1, ACTG2, ADAM33, ADCYAP1R1, ADGRE2, ALDH1A3, ANLN, APCDD1L, APOD, AQP1, ARHGEF25, ARPIN-AP3S2, ATOH8, ATP1A2, ATP2A3, ATP5MF-PTCD1, BDKRB2, BMP7, BTNL9, C1R, C1S, C3, C4B, CACNA1H, CAPN12, CARD16, CASP1, CBLN1, CBLN2, CCL2, CD163L1, CD200, CD24, CD4, CDH23, CFB, CHGB, CHI3L1, CHRDL2, CHST2, CLCA2, CMKLR1, CNN1, COL12A1, COL14A1, COL19A1, COL1A1, COL22A1, COL24A1, COL3A1, COL4A6, COL7A1, COXFA4L3, CPXM1, CRABP1, CRISPLD2, CST1, CTPS1, CTSK, CX3CL1, CYP26B1, CYTH4, DAAM2, DES, DIO2, DNM1, DPEP1, EBF3, EBF4, EGFLAM, ELN, EMID1, EMILIN1, ENTPD1, F3, FAM156B, FAM20A, FAT2, FER1L6, FGF1, FMOD, FSBP, GAS1, GAS7, GBP1, GFM1, GLI2, GLIPR2, GPHRB, GRIA1, GTF2H2C_2, HIGD1B, HOXD1, HRC, HSD11B1, HSPA12B, HSPB2, IDUA, IGDCC4, IL13RA2, IMPA2, IRAG1, ISLR, ISLR2, ITGA7, ITGB4, ITM2A, KBTBD11, KCNJ8, KCNQ3, KYNU, LAMC3, LINGO1, LMCD1, LMOD1, LOXL1, LTBP4, LUM, LY6H, MCF2L, MEGF6, MEOX1, MFAP4, MGP, MKI67, MMP11, MMP3, MTMR11, MXRA8, MYH3, MYO1F, MYOCD, NDP, NDUFC2-KCTD14, NEDD8-MDP1, NETO2, NEXN, NME1-NME2, NPTX2, NTN1, OLFM2, OLFML2A, OLFML2B, PCDH18, PCDH20, PCSK1, PDE1C, PHOSPHO2-KLHL23, PIK3R6, PLA2G4B, PLAC9, PLBD1, PLEKHG4, PLTP, PLXDC1, PLXDC2, PLXNC1, PMEL, PMP22, POSTN, PRELP, PREX2, PRG4, PRICKLE1, PRND, PRRX2, PRSS1, PTN, PTPRN, QPRT, RASL12, RET, RGPD8, RIMBP3B, RIPK3, RIPOR3, RNF112, SCG2, SEPTIN4, SEZ6L2, SFRP2, SLC7A14, SMN2, SNCA, SOD3, SPEG, STRA6, SV2B, SYT13, TAGLN, TF, TFF3, THY1, TMEM100, TMEM119, TNFRSF19, TNFSF10, TNNT3, TNXB, TPPP3, TREM1, TRPA1, UBA7, VCAM1, VCAN, VNN2, ZNF692, ZNG1F

Column: mmc4.xlsx-DE_Lists-Unnamed_94
Genes (152): ACE, ACP5, ADAM12, AK4, AKAP12, ALDOC, ANGPTL4, ANO9, AP1S2, APLNR, APOLD1, ARFGEF3, ARLN, ASS1, BNIP3, BNIP3L, C4A, C8orf44-SGK3, CCNG1, CD109, CEMIP, CFAP96, CHAC1, CLEC3B, CPVL, CRABP2, CREG2, CSF3, CXCL5, CYP1A1, CYP1B1, DDT, DDX41, DPYSL4, DUSP1, EDN1, EFEMP1, EGR1, EIF3D, ENO1, ENO2, EPS8L2, EREG, ERO1A, FAM162A, FERMT3, FGF11, FGF2, FLT1, FOSB, G0S2, GAPDH, GBE1, GCH1, GPI, GPRC5A, GSTO2, GYS1, H2AC18, H2AC19, H2BC5, HCLS1, HCN2, HMGA1, HMOX1, ICAM1, ICAM4, IL11, IL6, INHBA, INSIG2, ISG20, ITGB3, ITGBL1, JMJD7-PLA2G4B, KCNC3, KLK6, KRT19, LAPTM5, LDHA, LIPG, LPL, MDK, MEDAG, MEGF10, MT3, NGFR, NPR3, NPTX1, NR4A1, NR4A2, P2RY6, PANX2, PDE4C, PDK1, PEDS1-UBE2V1, PFKP, PGK1, PGM1, PHF10, PPFIA4, PPP1R13L, PRCP, PTGIS, PTGR1, PTPRF, PYGL, RCAN1, RFLNA, RIMKLA, RIOK3, RND1, RPS10-NUDT3, RPS2, RPS21, RPS4Y1, SCD, SERPINA3, SERPINB2, SERPINE1, SESN2, SLC1A1, SLC1A2, SLC2A1, SLC2A3, SLC5A3, SLC6A8, SLC7A5, SMN1, SMOX, SNTA1, SPAG4, SPP1, SYNPO, TCAF2, TCN2, TEX101, TFRC, TGM2, TIPARP, TMEM191C, TNFRSF10C, TPD52, TPI1, TUBB2B, TWIST1, VAT1L, VLDLR, VWF, WDR54, ZNF185, ZSWIM5

Column: mmc4.xlsx-DE_Lists-H1-EC1-PC_cocultures_MATRIGEL_Compare_Time_Points
Genes (391): ACAN, ACSM3, ACTA2, ACTC1, ACTG2, ACTN1, ADAM33, ADAM9, ADAMTS12, ADAMTS2, AEBP1, AGAP4, AK5, AKAP6, ALCAM, ALPK2, AMOTL2, ANLN, ANO4, APBA1, APOBEC3B, AQP1, ARGLU1, ARHGAP11A, ARHGAP11B, ARSJ, ASF1B, ASPM, ATAD2, AURKB, AXL, B4GALT2, BBOF1, BIRC5, BMP4, BMX, BRCA1, BRIP1, BUB1, BUB1B, C12orf75, C1orf198, C4B, C6orf132, CACNA1H, CALD1, CAV2, CCDC3, CCDC81, CCL2, CCN1, CCN2, CCNA2, CCNB1, CD248, CDC20, CDC25C, CDC45, CDC6, CDCA3, CDCA5, CDCA8, CDH11, CDH2, CDH6, CDK1, CDKN2C, CDKN3, CDT1, CENPE, CENPF, CENPM, CENPN, CENPU, CEP55, CGNL1, CHAF1A, CHAF1B, CHSY3, CHTF18, CIP2A, CIT, CKAP2L, CLSPN, CNN1, CNN2, COL12A1, COL16A1, COL1A1, COL1A2, COL5A1, COL5A3, COL8A1, CPAP, CREB3L1, CRIM1, CRISPLD2, CROT, CRYAB, CSRP1, CTPS1, CUEDC1, CX3CL1, CXCL1, CXCL5, CYP26B1, DAAM2, DACT1, DDAH1, DEPDC1, DES, DIAPH3, DKK3, DLGAP5, DMD, DOCK10, DPEP1, DSP, DTL, E2F1, E2F8, EDN1, EFHD1, ELN, ELOVL2, ENAH, ENPEP, ENTPD1, EPS8, ERBB2, ERCC2, EXO1, FAM111B, FANCA, FANCD2, FANCI, FAP, FBLN1, FEN1, FGF1, FGF5, FHL2, FLNA, FMOD, FOXD1, FOXM1, FSTL1, FSTL4, FZD7, GABRP, GALNT5, GAS1, GBP1, GBP2, GBX2, GCNT2, GDF6, GGTLC2, GINS4, GJA4, GJA5, GLI2, GLIPR1, GP1BB, GPC4, GPIHBP1, GPR176, GPR183, GPRC5A, GREM1, GSTT2, GTSE1, HACD1, HAPLN3, HBZ, HHIP, HIVEP1, HRC, HSPA2, HSPB6, HSPB7, IGDCC3, IGFBP7, IL11, IL1B, INCENP, INHBA, IQGAP3, IRAG1, ISLR2, ITGA1, ITGA11, ITGA4, ITGA7, ITGAV, ITIH3, JAG1, JPH2, KCNMB1, KCTD12, KIF11, KIF14, KIF15, KIF18A, KIF18B, KIF20A, KIF20B, KIF22, KIF23, KIF2C, KIF4A, KIFC1, KNL1, KNTC1, KRT7, LAMA1, LDB3, LDLR, LIMA1, LIMS2, LIPG, LMNB1, LMO7, LMOD1, LOX, LOXL1, LOXL2, LPL, LRP5, LRRC32, MAP2, MAP3K7CL, MATN3, MCM10, MCM4, MELK, MEOX1, MET, MGAM, MGP, MKI67, MMRN1, MRGPRF, MSRB3, MTCL1, MXD3, MXRA8, MYBL2, MYH11, MYH3, MYL9, MYLK, MYOCD, MYOF, MYOM1, NAV3, NCAPG, NCAPG2, NCAPH, NCLN, NDC80, NEXN, NME1-NME2, NNMT, NRK, NSD2, NTN4, NUF2, NUSAP1, OLFML2B, OXTR, P3H2, PALLD, PALMD, PAPPA, PBK, PCLAF, PCSK7, PDCD1LG2, PDE5A, PDLIM1, PDLIM5, PHGDH, PIK3R6, PILRB, PIMREG, PKMYT1, PLA2G4C, PLK1, PLK4, PLPPR4, POLE, POLQ, POSTN, PPP1R12B, PRC1, PREX2, PRND, PRR11, PRSS2, PSMC3IP, PSRC1, PTPRD, PTPRJ, PTTG1, PWWP3B, PYCR1, QPRT, RAB15, RAB23, RAB3B, RACGAP1, RAD54L, RBM20, RCAN1, RECQL4, RELN, RFC3, RGS16, RGS4, RIPOR2, RRM1, RRM2, SACK1D, SAMD4A, SCARF2, SELE, SEMA3G, SEPTIN5, SERPINE1, SHCBP1, SKA1, SKA3, SLC20A2, SLC6A1, SLC8A1, SLIT2, SLIT3, SNCAIP, SORBS2, SOX13, SOX7, SPAG5, SPOCD1, STAT1, STIL, STK32B, STK38L, SYTL2, TAGLN, TBC1D2, TBC1D3H, TCF19, TGFB2, THBS1, THSD7A, TINAGL1, TK1, TMEFF1, TMEM178A, TMEM47, TNC, TNFRSF12A, TNNT3, TOP2A, TPM1, TPM2, TPX2, TRAF5, TRHDE, TRIM55, TRIP13, TROAP, TRPC6, TSPAN2, TTC7A, TTF2, TTK, TUBA1B, TXNDC5, UBE2C, UBE2S, UBE2T, UHRF1, VASN, VGLL3, VSIR, WDR62, WFDC1, WNT5B, ZWINT

Column: mmc4.xlsx-DE_Lists-Unnamed_97
Genes (205): ABCC3, ABI3, ACHE, ACOT11, ADAMTS5, AKR1B1, AKR1C1, AKR1C2, ALDH3A2, AMER3, ANKRD33, ANO9, APLNR, APOE, ARHGEF15, ARHGEF3, ASS1, ATP6V0E2, BCL6B, BDKRB2, BIRC3, BIVM-ERCC5, C16orf89, C4A, CA2, CA4, CALCRL, CARHSP1, CCDC69, CD300A, CDKN2B, CEMIP, CITED4, CMKLR1, COL21A1, CREM, CRMP1, CXCL16, CYP2S1, CYSLTR1, CYTH4, DDIT4L, DEPTOR, DGKD, DHRS3, DUSP2, DUSP4, DYRK3, EFNB1, EFR3B, EIF2B2, EIF3CL, EMCN, ESM1, ETS2, EXOC3L2, EYA4, FAM107B, FAM110A, FAM13A, FAM156B, FAM162A, FAM167B, FCN3, FER1L6, FERMT3, FGF11, FOSB, FZD4, G0S2, GMFG, GPR162, GPR4, GPX1, GRM2, GUCY1A1, H2BC5, HCLS1, HDAC5, HECW2, HEY1, HLX, HMOX1, HOPX, HPGD, ICOSLG, IGFBP5, IL16, ILDR2, INHBB, ITGA2, IVNS1ABP, KBTBD11, KCNA6, KCNE3, KCNJ12, KCNJ2, KCNK5, KCNMA1, KCNN3, KIF21B, KLHL4, LAMB3, LBH, LRATD1, LRRC4, LYN, LYVE1, MGAT4C, MGAT5B, MLKL, MMP1, MTARC1, MXI1, MYO18A, NCALD, NDRG1, NEDD4L, NHERF2, NOS2, NOS3, NPTX1, NQO1, NR4A1, NR4A2, NUP210, OIT3, PAQR5, PCDH12, PCDH17, PIK3CG, PIK3R3, PIPOX, PLCE1, PLEKHG1, PLIN2, PLK2, PLPP3, PLVAP, PLXNA2, PNP, PODXL, PPFIA4, PPM1H, PRDM1, PTCHD1, PTGDR2, PTGES, PTP4A3, RARG, RASGRP2, RASGRP3, RCAN2, RELT, RFLNB, RGL1, RGPD2, RGPD8, RGS20, ROBO1, ROBO2, RPS10-NUDT3, RPS6KA1, SCAMP5, SEMA3F, SFRP2, SH3TC2, SLC16A6, SLC16A9, SLC27A3, SLC6A12, SLC6A15, SMOX, SNED1, SP6, SPP1, SPRED2, STC1, STING1, SULT1C4, SYBU, TBC1D3C, TBC1D8, TENM4, TEX264, TF, TGFB3, TIPARP, TM4SF18, TMC8, TMEM132B, TMEM204, TMEM26, TMOD2, TP53I11, TRIM39-RPP21, TRIM69, UBD, UBE2J1, YWHAH, ZNF185, ZNF467, ZNF710, ZNF799, ZP1

Column: mmc4.xlsx-DE_Lists-Unnamed_98
Genes (222): ABCA6, ABCC9, ACER2, ACKR3, ACSS1, ADAMTS5, ADCYAP1R1, AGRN, AMER3, ANGPTL2, APCDD1, APLN, ARHGAP18, ARHGEF10, ARHGEF15, ATOSA, ATP1A2, ATP1B2, AVPR1A, BCL2, BIVM-ERCC5, CA4, CACNG8, CADM1, CALCRL, CBLN1, CD300A, CDYL2, CPM, CST1, CYSLTR1, CYTH4, DACT3, DCLK1, DEPTOR, DGKD, DIRAS3, DOCK4, DOCK9, DOK6, DTX4, DUSP4, DYRK3, EBF3, EFR3B, EGFLAM, EMCN, EPB41L1, ESM1, ETS2, EXOC3L2, F2RL3, FAM107B, FAM110A, FCMR, FER1L6, FNDC5, FOLH1, FXYD6, FZD4, GABBR1, GABRE, GBA2, GPC3, GPER1, GPR162, GPR4, GPRC5C, GRB10, GUCY1A1, GUCY1A2, GUCY1B1, HECW2, HEY1, HEY2, HIGD1B, HLX, HOPX, HPGD, HSD11B2, HSPA12B, HTRA3, ICOSLG, IL16, ILDR2, INHBB, INSR, IPCEF1, IQSEC1, ISLR, ITGA6, IVNS1ABP, JMJD1C, KBTBD11, KCNA5, KCNA6, KCNE3, KCNJ12, KCNJ2, KCNJ8, KCNK5, KCNN3, KCNQ3, KCP, KIAA0408, KIF21B, LAMC3, LBH, LINGO1, LIX1, LRATD1, LRRC4, LY6G5B, LY6H, LYVE1, LZTS1, MATCAP1, MCF2L, MMP1, MMP9, MSANTD3-TMEFF1, MXRA5, MYO1F, NCALD, NDRG2, NETO2, NEURL1B, NOS2, NOS3, NR5A2, NUP210, OLFML2A, OLFML3, P2RY1, PBX1, PCDH12, PCDH17, PCDHA6, PDE2A, PDE8B, PEDS1-UBE2V1, PHACTR1, PIK3CG, PLBD1, PLCE1, PLEKHG1, PLIN4, PLPP3, PLXDC1, PLXNA2, PODXL, POSTN, PPM1H, PRDM1, PRMT8, PTCD1, PTCHD1, PTGDR2, PTH1R, PTN, PTP4A3, PTPN4, RAPGEF2, RAPGEF5, RARG, RASGRP2, RASL12, RELT, RFLNB, RFX8, RGL1, RGPD2, RGPD8, RNF122, RPS10-NUDT3, RRAGD, S1PR3, SCAMP5, SCN3B, SEMA3F, SEMA4C, SEMA5A, SEMA5B, SEMA6D, SLC12A7, SLC16A12, SLC1A4, SLC27A3, SLC6A12, SLITRK2, SMAD1, SPRED2, SPRY4, SSUH2, ST3GAL6, ST8SIA4, STARD8, STIM2, STING1, STRA6, SULT1C4, SUSD6, SV2B, TBC1D8, TF, THBS4, THY1, TM4SF18, TMC4, TMC8, TMEM204, TMEM26, TMEM74B, TMOD2, TP53I11, TTYH2, TUBA4A, UBE2J1, USP31, VASH2, ZNF710, ZNF799

Column: mmc4.xlsx-DE_Lists-Unnamed_99
Genes (257): ABTB2, ACAN, ACAT2, ACOT2, ACSM3, ACTA2, ACTC1, ACTG2, ADAMTSL1, AGAP4, AKAP12, ALCAM, ALPK2, AMOTL2, ANGPTL4, ANKRD1, APLNR, ASS1, ATF3, ATP5MF-PTCD1, BDNF, BMP6, BMX, C12orf75, C1QTNF1, C5orf46, CA12, CA8, CALD1, CAV1, CAVIN3, CCDC80, CCL2, CCL20, CCN1, CCN2, CD69, CDC20, CEBPB, CEBPD, CFH, CGNL1, CLEC3B, CNN1, COL11A1, COL8A1, CPED1, CREB3L1, CRIM1, CSF3, CX3CL1, CXCL1, CXCL2, CXCL3, CXCL5, CXCL6, CXCL8, CYP26B1, DDAH1, DDIT4, DDR1, DDT, DHCR24, DIAPH3, DKK1, DSP, EBI3, EDIL3, EDN1, EFEMP1, EFHD1, ELN, ENPP2, FABP3, FABP4, FABP5, FAP, FAT4, FGF1, FGF13, FGF2, FHL2, FKBP11, FLNC, FST, FSTL3, FSTL4, G0S2, GALNT5, GAS1, GAS6, GBP2, GGT1, GIMAP1-GIMAP5, GJA5, GK, GPR176, GPRC5A, GREM1, H2AJ, HACD1, HAPLN3, HBG2, HBZ, HCN2, HHIP, HMGA1, HSPA2, HSPB1, HSPB6, HSPB7, ICAM1, IER3, IFI6, IGDCC3, IGFBP1, IGFBP2, IGFBP7, IL11, IL1A, IL1B, IL32, IL6, INHBA, ISLR2, ITGA7, ITGBL1, ITIH3, JPH2, KCNG1, KRT19, KRT7, KRT8, LAMA1, LDLR, LDLRAD2, LGALS1, LIMS2, LIPG, LMO7, LMOD1, LOXL1, LPL, LRRC37A, LTB, LTBP2, LY6K, MDK, MEDAG, MEOX1, MET, MGAM, MIF, MMRN1, MOB3B, MRGPRF, MRPL23, MSRB3, MT1E, MT2A, MTCL1, MYH11, MYL9, MYOCD, MYOM1, MYPN, NEGR1, NEXN, NNMT, NR4A2, NR4A3, NT5E, NTN4, ODC1, OXTR, P3H2, PALLD, PALMD, PAPPA, PDLIM4, PDLIM5, PFKFB4, PHLDA2, PLA2G4C, PLCH2, PLOD2, PLPP4, PPP1R3C, PRCP, PTGS1, PTGS2, PTPRN2, PYCR1, RASL11A, RCAN1, REEP2, RELN, RGS4, RHOB, RRAD, S100A6, SAT1, SCARF2, SCD, SCUBE3, SELE, SELENOM, SEMA3C, SEMA3G, SERINC2, SERPINE1, SFRP1, SIX2, SLIT3, SNCAIP, SNTA1, SORBS2, SOX7, SPHK1, SPOCD1, SRGN, STC2, STEAP3, STK38L, TAGLN, TBC1D2, TCEAL3, TCIM, TEX101, TFAP2C, TFPI2, TGFB2, TGM2, THBS1, THBS2, THSD7A, TINAGL1, TK1, TMEM132D, TMEM158, TMEM47, TNFRSF10C, TNFRSF12A, TPM1, TPM2, TRPC6, TSPO, TUBB2B, UBE2S, UCN2, VAMP5, VCAM1, VGLL3, VWF, WFDC1, WNT5B, WWC1

Column: mmc4.xlsx-DE_Lists-Unnamed_100
Genes (190): ABCC9, ACKR3, ACTA2, ADAMTS2, ADCYAP1R1, AFAP1L2, AGAP6, AGRN, ANLN, ANO1, ANO4, APOBEC3B, AQP1, ARHGAP11A, ARHGEF25, ASPM, ATAD2, ATP1A2, B4GALNT1, BTNL9, BUB1B, CACNA1H, CADM1, CAPN12, CCDC3, CCNA2, CCND2, CDC25C, CDC45, CDCA3, CDCA5, CDH6, CDK1, CENPE, CENPF, CENPU, CEP55, CIP2A, CIT, CKAP2L, CLSPN, CNN1, CNTN6, COL12A1, COL1A1, COL3A1, COL5A1, CREBZF, DAAM2, DACT3, DIAPH3, DTL, E2F1, EBF3, EBF4, EGFLAM, ENPEP, ENTPD1, EXO1, FAM111B, FAM13C, FANCA, FMOD, FOXM1, GBP1, GLIPR2, GPC3, GPHRB, GRIA1, GTSE1, GUCY1A2, GUCY1B1, HAAO, HAUS5, HEYL, HIGD1B, HOXD1, HRC, HSD11B2, INCENP, INMT, INSR, IQGAP3, ISLR, ITGA1, ITGA4, KBTBD11, KCNJ8, KCNQ3, KCP, KIAA0408, KIF11, KIF15, KIF18B, KIF20A, KIF20B, KIF23, KIF2C, KIF4A, KIFC1, KNL1, KNTC1, LAMA1, LAMC3, LINGO1, LIX1, LY6H, MAP2, MCM10, MCM8, MFAP3L, MGP, MKI67, MMP11, MMP9, MYBL2, MYH3, NBPF15, NCAPG, NDRG2, NEURL1B, NME1-NME2, NUSAP1, NYNRIN, OLFML2A, OLFML2B, OLFML3, PCDH18, PDLIM3, PEDS1-UBE2V1, PIK3R6, PKMYT1, PLK1, PLK4, PLPPR4, PLSCR4, PLXDC1, POLE, POLQ, POSTN, PPP1R12B, PRC1, PRMT8, PRND, PRR11, PRRG3, PRRT2, PTCD1, PTH1R, PTN, PTPRD, RACGAP1, RAD54L, RASL12, RBM20, RRM2, SCN3B, SEMA5A, SEMA5B, SEPTIN4, SEPTIN5, SHCBP1, SLC12A7, SLC16A12, SLC1A4, SLC6A1, SLITRK2, SSTR2, STIL, STK32B, SV2B, SYT13, SYTL2, TAGLN, TCF19, TGFB2, THBS4, THY1, TNC, TNS1, TOP2A, TPPP3, TPX2, TRAF5, TROAP, TSPAN2, TTK, UBE2C, UHRF1, ZNF117

Column: mmc4.xlsx-DE_Lists-Unnamed_101
Genes (231): ACP5, AK4, AKAP12, AKR1B1, AKR1C1, AKR1C2, AKR1C3, ALDOC, ANGPTL4, ANKRD1, ANO9, APLNR, APOC1, ARC, AREG, ARRDC4, ASS1, ATF3, ATP5MF-PTCD1, ATP6V0E2, BAIAP2, BBC3, BDNF, BIRC3, BNIP3, BNIP3L, C11orf96, C1QTNF1, CA12, CA8, CA9, CAMK2N1, CCDC69, CCDC85B, CCL20, CD83, CDKN1A, CDRT4, CEBPB, CEBPD, CEMIP, CFD, CHAC1, CITED4, CLEC3B, CLMP, CNTNAP3, COL21A1, COXFA4L3, CPVL, CRABP2, CRYL1, CSF3, CXCL2, CXCL3, CXCL5, CXCL8, CYFIP2, CYP1B1, DCN, DDIT3, DDIT4, DDIT4L, DDT, DUSP1, DUSP10, EBI3, EFEMP1, EGLN3, EIF3CL, ENPP2, EPS8L2, FABP3, FAM156B, FAM162A, FCN3, FDXR, FGF11, FGF2, FOSB, FOSL1, FSTL3, FTH1, FTL, FUCA1, G0S2, G6PD, GADD45B, GAPDH, GBE1, GDF15, GEM, GPRC5A, GPX1, H2AC18, H2AC19, HCN2, HILPDA, HK2, HMGA1, HMOX1, ICAM1, ID1, IGFBP1, IGFBP6, IGFN1, IL11, IL4I1, IL6, INHBE, IRF1, IRF7, ITGB2, ITGBL1, KCNMA1, KLF4, KRT19, KRT7, LDHA, LDLRAD2, LPL, LRP4, LTB, LY6E, MDK, MEDAG, MIF, MRPL54, MT1E, MT1X, MT2A, MYL6B, MYOCD, NDRG1, NEFL, NFIL3, NFKB1, NOCT, NPTX1, NQO1, NR4A2, NR4A3, NUAK2, ODC1, OIT3, P2RY6, PFKFB4, PGAM4, PGK1, PGM1, PHLDA3, PIP5KL1, PLAAT3, PLCH2, PLEKHF1, PLIN2, POLR2L, PPAN-P2RY11, PPFIA4, PRCP, PTGES, PTGS2, PTPRN, RAB13, RAB27B, RELB, RGS10, RND1, RPL36, RPL37A, RPS19, RPS2, RPS21, RPS29, RPS3, RPS8, RPS9, RRAD, RUNX3, S100A13, S100A3, S100A6, SCD, SCG2, SCO2, SEMA3C, SERPINA3, SERPINE1, SHB, SLC16A3, SLC16A6, SLC6A15, SLCO4A1, SMOX, SNED1, SOD2, SPAG4, SPP1, SQSTM1, SRGN, STC2, STEAP3, TCN2, TEX101, TFPI2, TFRC, TGM2, TKT, TM7SF2, TMEM119, TMEM45A, TNFAIP3, TNFRSF6B, TPGS1, TPI1, TRAF1, TRAPPC5, TRIM39-RPP21, TTC39A, TWIST1, TXNIP, UBD, UCHL1, UCN2, VAMP5, VCAM1, VWA1, VXN, ZNF185, ZNHIT3, ZP1

Column: mmc4.xlsx-DE_Lists-H1-EC1-PC_50_PEG_vs_Matrigel
Genes (313): ABCA8, ACTG2, ADAMTS5, ADAMTS7, ADAMTSL3, ADCYAP1R1, ADGRE2, ADRA1D, AKR1C1, ALDH1A3, ANGPTL2, ANGPTL4, ANKH, ANKHD1-EIF4EBP3, APCDD1, APOD, AREG, ARK2C, ATP1A2, ATP5MF-PTCD1, ATP8A1, BAALC, BACE2, BCL2L11, BDKRB2, BDNF, BMP7, BTNL9, C14orf132, C1QTNF7, C1R, C1S, C2CD4A, C3, CA12, CACNA2D3, CACNG7, CACNG8, CADPS, CALCRL, CAPN12, CCN2, CCN4, CD200, CD24, CD82, CDCP1, CDH23, CDH8, CDKN2A, CDKN2B, CEMIP, CFB, CGNL1, CHI3L1, CLIC5, CLMP, CLU, COL15A1, COL21A1, COL22A1, COL4A5, COL4A6, COL8A1, CPE, CPXM1, CRABP1, CRISPLD2, CSGALNACT1, CTSK, CXCL12, CYP26B1, CYSLTR2, DCN, DDIT4, DES, DHRS3, DIO2, DIO3, DLK1, DMKN, DNAH11, DPP4, DPYD, EBF3, EDIL3, EFCC1, EGLN3, EGR2, EMCN, EMID1, EPHA7, EPHB1, ERRFI1, ETV1, F13A1, FAIM2, FAM156B, FAM162A, FAM20A, FAP, FBXO32, FER1L6, FHL2, FIBIN, FLRT2, FLVCR2, FNDC5, FSTL4, FZD10, FZD8, GAL, GALNT18, GAP43, GAS1, GAS2, GAS7, GATA3, GDF15, GDNF, GEM, GFM1, GJA4, GJA5, GPC4, GPRIN3, HAPLN1, HIC1, HILPDA, HK2, HLA-A, HLA-B, HLA-C, HLA-DQB1, HSD11B1, HSPA12B, HSPE1-MOB4, HSPG2, IFITM1, IGFBP2, IGFBP5, IL13RA2, IL15RA, IL1R1, INHBB, INSR, ISLR, ISLR2, ISM1, ITGA2, ITGA8, ITGA9, ITGB4, KCNE3, KCNN1, KCNQ1, KCNQ3, KIAA1755, KLHL14, KRT7, LAMC3, LEF1, LRATD1, LRRC37A, LSAMP, LTB, LTBP4, LUM, MAF, MCF2L, MEDAG, MEGF6, MEST, MET, MFAP4, MGP, MME, MMP11, MMP13, MMP2, MMP3, MSMP, MT1X, MYBPH, NALF1, NBL1, NDNF, NDRG1, NEFM, NLGN4X, NLGN4Y, NOMO3, NPTX2, NRG1, NTN1, NTN4, P2RY1, P4HA3, PCBP3, PCDH10, PCDH17, PCDH18, PCDH20, PCDHA2, PCDHGB6, PCOLCE, PCSK1, PCSK6, PDE1C, PDE2A, PDGFRA, PDK4, PFKFB3, PHOSPHO2-KLHL23, PHYHIPL, PID1, PIK3R6, PLAT, PLPP3, PLXDC2, PLXNC1, POSTN, PPARGC1A, PPM1H, PRG4, PRND, PRSS1, PRSS2, PTGDR2, PTGES, PTGIS, PTGS1, PTN, PTPRM, PTPRU, PXYLP1, QPCT, RARRES2, RBP1, RDH10, RET, RGS4, RGS5, RHOU, RNF103-CHMP3, ROBO1, RPS6KA2, S100A9, SAT1, SEL1L3, SEMA4B, SERINC2, SERPINF1, SEZ6L2, SFRP4, SH3RF3, SHC3, SIRPA, SLC22A23, SLC2A3, SLC40A1, SLC5A3, SLC6A15, SLC6A17, SLC6A6, SLC6A8, SLITRK6, SMAD6, SMAGP, SMIM3, SMOC1, SNCA, SNED1, SNTB1, SPARCL1, SPP1, SSC5D, ST6GALNAC5, STC1, STON1-GTF2A1L, SULF2, SV2B, SVEP1, SYT7, TCIM, TCN2, TENM4, TENT5A, TEX101, TF, TFPI2, TG, TGFB3, TGFBI, TMEFF1, TMEM100, TMEM158, TMEM266, TNFAIP6, TNFRSF21, TNFSF11, TREM1, TRIM39-RPP21, TSKU, TWIST1, UNC5D, VANGL2, VCAM1, VEGFA, VSIR, VWA5A, YPEL4, ZNF395

Column: mmc4.xlsx-DE_Lists-Unnamed_104
Genes (160): ADAM12, ADAMTS14, ADAMTS2, AHRR, AMOTL2, ANLN, APLN, APOBEC3B, ARHGAP11A, ARSJ, ASF1B, ASPM, ATAD2, AURKB, BHLHE41, BIRC3, BIRC5, BUB1, BUB1B, CACNA1H, CCDC3, CCNA2, CCNB1, CCNB2, CDC20, CDC45, CDC6, CDCA3, CDCA8, CDK1, CENPE, CENPF, CENPI, CEP55, CHAF1A, CIT, CKAP2L, CNTNAP1, COL5A3, CSF1, CSF3, CSPG4, CXCL3, CXCL8, CYGB, CYP1A1, DAAM2, DDAH1, DEPDC1, DLGAP5, DTL, E2F1, E2F7, EFHD1, EMILIN2, ENPEP, ESPL1, EXO1, FAT1, FOXM1, GADD45B, GBP1, GEN1, GPR176, GTSE1, GUCY1B1, HJURP, HMGA1, HMGB2, HMMR, HROB, IL6, IQGAP3, JAG1, KIF11, KIF15, KIF18A, KIF18B, KIF20A, KIF21B, KIF23, KIF2C, KIF4A, KIFC1, KLHL23, KNL1, LAMB3, LIMS3, LINGO1, MAD2L1, MAP2, MCM4, MCM6, MELK, MKI67, MRC1, MYBL2, MYOF, NCAPG, NCAPH, NEDD8-MDP1, NEURL1B, NGFR, NME1-NME2, NR1D1, NUSAP1, ODC1, OLFML2A, OLFML2B, PDE1B, PIM3, PIMREG, PLK1, PLPPR4, POLQ, PPAN-P2RY11, PRC1, PRR11, PSMC3IP, PTTG1, PTX3, RACGAP1, RBM20, RGPD6, RGS16, RRM2, RUMY2, SEPTIN4, SEPTIN5, SHCBP1, SKA3, SLC7A5, SLC8A1, SMC4, SMN2, SMTNL2, SPAG5, ST20-MTHFS, STIL, SYTL2, TAGLN, TBC1D8, TCF19, THY1, TIPARP, TK1, TNFAIP3, TNFSF12-TNFSF13, TOP2A, TPX2, TRHDE, TRIP13, TROAP, TTK, UACA, UBE2C, UHRF1, WDR62, ZNF367, ZWINT

Column: mmc4.xlsx-GO_Terms-H1-EC1-PC_upregulated_over_H1_ESC_50_PEG_and_Matrigel_Overlapping_Days_1-3
Genes (17): ACE, ACVRL1, ANGPT2, ANGPTL4, ANPEP, APOLD1, ARHGAP24, BGN, CAV1, CD44, CDH13, CDH5, COL15A1, COL1A1, COL1A2, COL3A1, COL5A1

Column: mmc4.xlsx-GO_Terms-Unnamed_1
Genes (17): CSPG4, CXCR4, DLL4, ECSCR, EDN1, EDNRA, EFNB2, EGFL7, ELK3, EMCN, ENG, ENPEP, EPAS1, EREG, FOXC1, FOXC2, FOXF1

Column: mmc4.xlsx-GO_Terms-Unnamed_2
Genes (17): CXCL8, GJA4, HEY1, IL1B, JUN, JUNB, LAMA4, LMO2, LOX, MMP14, NOS3, NOTCH4, NR2F2, NRP1, PGF, PLAT, PLAU

Column: mmc4.xlsx-GO_Terms-Unnamed_3
Genes (17): PLXDC1, PLXND1, PRRX1, RHOB, ROBO4, S1PR1, SEMA3C, SEMA5A, SOX17, SOX18, TBX3, TGFB2, TGFBR2, TGM2, TIPARP, VEGFC, ZFPM2

Column: mmc4.xlsx-GO_Terms-Unnamed_4
Genes (22): ADAM12, APBA1, ARHGAP6, BCL2, BMP1, CD34, CD44, CD93, CD99, CDH11, CDH13, CDH5, CDH6, CERCAM, CLDN11, CLDN5, CNTNAP1, COL12A1, COL13A1, COL15A1, COL16A1, COL3A1

Column: mmc4.xlsx-GO_Terms-Unnamed_5
Genes (22): ADGRG1, COL5A1, COL5A3, COL6A1, COL6A2, COL6A3, COL7A1, COL8A1, CTNND1, DLC1, EGFR, EMCN, EMILIN1, ENG, ESAM, FERMT3, FN1, HAPLN1, HSPG2, ICAM1, ICAM2, IGFBP7

Column: mmc4.xlsx-GO_Terms-Unnamed_6
Genes (22): IL32, ISLR, ITGA1, ITGA10, ITGA11, ITGA2, ITGA5, ITGA8, ITGA9, ITGB3, KITLG, LAMA4, LAMB1, LAMB3, LOXL2, LYVE1, MCAM, MTSS1, NID1, NID2, NRP1, PCDH12

Column: mmc4.xlsx-GO_Terms-Unnamed_7
Genes (21): CCN4, PCDH17, PCDHGA12, PCDHGA7, PCDHGB5, PCDHGB6, PCDHGB7, PCDHGC3, PECAM1, PTPRM, RHOB, S1PR1, SCARF1, SEMA5A, SPON2, STAB1, TGFB1I1, TGFBI, THBS3, VCAM1, VWF

Column: mmc4.xlsx-Heatmaps-ECM_and_adhesion_genes_ranked_by_mean_normalized_expression_TPM_for_combined_conditions_RNA-Seq_Exp_1; mmc4.xlsx-Heatmaps-ECM_and_adhesion_genes_ranked_by_mean_normalized_expression_TPM_for_EC_samples_from_RNA-Seq_Exps_1_2
Genes (89): COL11A1, COL12A1, COL13A1, COL14A1, COL15A1, COL16A1, COL18A1, COL1A1, COL1A2, COL21A1, COL23A1, COL27A1, COL2A1, COL3A1, COL4A1, COL4A2, COL4A5, COL4A6, COL5A1, COL5A2, COL5A3, COL6A1, COL6A2, COL6A3, COL7A1, COL8A1, COL9A1, COL9A2, COL9A3, DCN, EFEMP1, FBLN1, FBLN5, FBN1, FN1, HSPG2, ITGA1, ITGA10, ITGA11, ITGA2, ITGA3, ITGA4, ITGA5, ITGA6, ITGA7, ITGA8, ITGA9, ITGAV, ITGB1, ITGB2, ITGB3, ITGB4, ITGB5, LAMA1, LAMA2, LAMA4, LAMA5, LAMB1, LAMB2, LAMB3, LAMC1, LAMC2, LAMC3, LAMP1, LAMP2, MMP1, MMP11, MMP14, MMP15, MMP16, MMP17, MMP19, MMP2, MMP23B, MMP24, MMP25, MMP3, MMP9, NID1, NID2, NTN1, THBS2, THSD1, TIMP1, TIMP2, TIMP3, TIMP4, TNC, VWF

Column: mmc5.xlsx-H1-EC1-Unnamed_1
Caption: upregulated genes for pericytes that overlapped on days 1–3 of culture in PEG hydrogels (**Table S4**)  Table S4. Differential Gene Expression for Endothelial Cells Compared with Pericytes, Related to Figure 3
Genes (631): ABCA3, ABHD17A, ABI3, ABTB2, ACE, ACKR3, ADAM15, ADAMTS4, ADAMTS7, ADAMTS9, ADCY1, ADCY4, ADGRF5, ADGRG1, ADGRL4, ADORA2A, AFAP1L1, AFDN, AGFG2, AHR, AMH, AMOT, ANGPT2, ANKRD46, ANKRD6, ANXA3, APCDD1, APLN, APLNR, APOB, APOLD1, ARAP3, ARHGAP18, ARHGAP25, ARHGAP27, ARHGAP31, ARHGAP4, ARHGDIB, ARHGEF15, ARHGEF16, ARHGEF26, ARID3B, ARL15, ARRB1, ASB9, ASGR1, ATP11A, ATP13A2, ATP8A1, B3GNT2, B4GALT5, BAIAP3, BCL2, BCL6B, BNC1, BOK, BTNL9, C2CD4B, CA2, CACNG8, CALCRL, CALM1, CAPN11, CARD8, CASKIN2, CASP12, CBLN1, CBX2, CCDC85A, CCDC88C, CCM2L, CCNYL1, CCRL2, CD200, CD24, CD34, CD40, CD79B, CD93, CDH26, CDH5, CDK17, CDYL2, CEACAM21, CECR2, CEMIP2, CETP, CFAP161, CHD7, CHST1, CLDN5, CLDN7, CLEC14A, CLEC1A, CMPK2, CORO7, CPM, CPNE2, CPNE5, CPNE8, CPT1B, CPXM2, CRACDL, CREG2, CRIP2, CRISPLD1, CSF2RB, CSGALNACT1, CSMD2, CXCR4, CYP1A1, CYSLTR1, CYTH4, CYYR1, DAAM1, DAPK1, DDX3Y, DENND11, DENND3, DEPP1, DEPTOR, DGKD, DGKE, DGKH, DHX32, DIAPH2, DIPK1B, DIPK2B, DLGAP1, DLL4, DMTN, DOCK4, DOCK8, DOCK9, DOK3, DPEP1, DPPA4, DRC11, DSC2, DYNLT5, DYRK4, DYSF, E2F5, ECSCR, EFCAB14, EFNA1, EFNB2, EFR3B, EGFL7, EGLN3, EHD4, EIF1AY, ELMO1, EMB, EMCN, EPB41L4A, EPHB1, EPOR, ERC2, ERG, ESAM, ESM1, ETS1, EXOC3L1, EXOC3L2, F11R, F2RL3, FAM107B, FAM110A, FAM110D, FAM124A, FAM124B, FAM167B, FAM219A, FAM241A, FAM78A, FAM89A, FAR2, FCER1G, FCMR, FERMT3, FES, FGD5, FGF12, FIGNL2, FILIP1, FLI1, FLT1, FLT4, FMNL3, FOLH1, FOXO1, FRMD3, FRMD4B, FRMPD2, FUT1, FZD4, GABRD, GALNT18, GAS2L3, GATA2, GATA3, GATA4, GCNT2, GDPD5, GFM1, GFOD1, GIMAP1, GIMAP1-GIMAP5, GIMAP4, GIMAP5, GIMAP6, GIMAP8, GIPC3, GJA4, GJA5, GLUD2, GMFG, GNA14, GNG7, GOLGA7B, GPIHBP1, GPR143, GPR4, GPRC5B, GPRIN3, GRAMD1B, GRAP, GRB10, GREB1, GRM2, GRPEL2, GSTM1, GSTT1, HAPLN1, HBEGF, HCLS1, HECW2, HES4, HEY1, HHEX, HID1, HLX, HMOX2, HOPX, HOXB9, HPGD, HSPA12B, HSPG2, HTRA3, ICA1, ICAM2, IGFBP3, IL16, IL1A, IL27RA, IL32, IL3RA, ILDR2, INHBB, INKA1, INPP5D, INSYN1, IPCEF1, IPO11, IQCJ-SCHIP1, ISL1, ITGA6, ITGA9, ITGB2, ITM2A, ITPKB, IVNS1ABP, JAG2, KANK3, KCNA5, KCNA6, KCNC4, KCNJ2, KCNK5, KCNQ1, KCNQ3, KDM5D, KDR, KIAA0040, KIAA1671, KIF19, KIF26A, KL, KLF2, KLF6, KLHL14, KLHL3, KLHL6, KLK6, LAPTM5, LBH, LCP2, LDB2, LDLRAD2, LIMCH1, LIMK2, LIMS3, LIN28B, LLGL2, LMO2, LMTK1, LOXHD1, LPL, LRATD1, LRRC4, LRRC4B, LRRC70, LRRC8B, LRRN4, LTB, LXN, LY6H, LYL1, LYN, LYVE1, MAMLD1, MANSC1, MAP3K11, MAP4K2, MAPK11, MAST1, MCAM, MCF2L, MECOM, MEGF6, MFAP3L, MFNG, MGAT4A, MGAT5B, MGST2, MLF1, MMP1, MMP15, MMP9, MMRN2, MPZL2, MRC1, MTARC1, MTMR12, MTSS1, MYCN, MYCT1, MYO10, MYO1E, MYO5C, MYORG, MYZAP, N4BP2, N4BP3, NBEAL2, NCALD, NEDD9, NEIL1, NEK3, NEURL1B, NKX2-5, NLGN4X, NLGN4Y, NLK, NLRC3, NOD1, NOL4L, NOS2, NOS3, NOSTRIN, NOTCH4, NOVA2, NOX4, NPDC1, NPR1, NR5A2, NRARP, NRROS, NUP210, OAS3, OIT3, OSBPL10, P2RY1, PALD1, PAQR4, PAQR6, PCDH1, PCDH10, PCDH12, PCDH17, PCDHA10, PCDHA11, PCDHA12, PCDHA2, PCDHA4, PCDHA6, PCDHAC2, PCDHB12, PCDHB15, PCDHB16, PCDHB2, PCDHB9, PCDHGA10, PCDHGB6, PCSK6, PCTP, PDE2A, PDE4B, PDE4D, PDGFB, PECAM1, PGF, PIK3C2B, PIK3CG, PIK3R6, PITPNM2, PKD1L1, PKN3, PLBD1, PLCB2, PLCG2, PLCL1, PLD1, PLEK2, PLEKHG1, PLEKHG5, PLLP, PLVAP, PLXNA2, PLXND1, PNP, PODXL, PPM1F, PPP1R13B, PPP1R16B, PPP2R2C, PRDM1, PREX1, PREX2, PRG2, PRKCH, PRKD2, PRMT2IP, PRND, PROCR, PRR29, PRR5, PRR5L, PRRG3, PRTG, PTCHD1, PTGER3, PTP4A3, PTPN6, PTPN7, PTPRB, PTPRCAP, PTPRE, RAMP2, RAPGEF1, RAPGEF2, RAPGEF3, RAPGEF5, RAPH1, RASAL3, RASGRP2, RASGRP3, RASIP1, RASSF2, RBPMS2, RCAN2, RCSD1, RELT, RENBP, REPS2, RGCC, RGPD2, RGPD4, RGS5, RHOH, RHOJ, RHPN1, RNASE1, RNASE6, RNF125, RNF144A, RNF144B, RNF19A, ROBO4, RORA, RP1L1, RPS4Y1, RPS6KA1, RPS6KA2, S100A4, S1PR1, SAMSN1, SCAMP5, SCARF1, SCHIP1, SCN3B, SEC14L1, SEMA3F, SEMA3G, SEMA5B, SEMA6A, SEMA6B, SERPINB4, SH2D3C, SH2D4B, SH3BP5, SH3TC1, SHANK3, SHE, SHROOM4, SIPA1, SIRPB2, SLC12A2, SLC12A5, SLC16A13, SLC16A9, SLC27A3, SLC2A6, SLC45A4, SLC46A3, SLC6A17, SLFN13, SLITRK4, SMAD1, SMAGP, SMN2, SNN, SNRK, SORBS1, SOX13, SOX17, SOX18, SOX7, SP6, SPATC1L, SPINK5, SPNS2, SPTA1, SPTBN5, SSUH2, ST3GAL6, ST6GALNAC3, ST8SIA4, STAB1, STK32B, STON2, STRBP, STX11, STXBP2, SULF2, SVIP, SYBU, SYCP2L, SYNGR2, TAL1, TBC1D3C, TBC1D4, TBC1D8, TCF4, TDRD10, TECPR1, TEK, THSD1, TIE1, TIPE1, TLE2, TLE6, TLNRD1, TM4SF18, TMC6, TMC7, TMC8, TMEFF1, TMEM163, TMEM235, TMEM255B, TMEM37, TMEM74B, TMEM88, TMOD2, TNFAIP2, TNFRSF11A, TNFRSF25, TNFRSF4, TNFSF10, TP53I11, TP53INP2, TRAF6, TRIM71, TSPAN13, TSPAN15, TSPAN18, TSPAN2, TTC13, TTC9, TUBB2B, UBE2J1, UNC5B, USHBP1, USP31, USP9Y, UTY, VASH1, VAV1, VAV3, VEPH1, VIP, VSIG2, VSIR, VWF, WASF1, WDR86, WSCD1, YWHAH, ZCCHC2, ZDHHC14, ZDHHC21, ZFY, ZNF185, ZNF366, ZNF467, ZNF710, ZNF792, ZP2, ZSWIM4
